Paper: PMC8020982 (part 2 of 7)
Gene lists read by software from the paper's tables and supplementary files (Rummagene). Names were converted to human gene symbols, whatever the organism studied; row order is not kept.

Column: media-5.xlsx-bal_CD4_T-Unnamed_0
Genes (1077): ABHD5, ABLIM1, ABRACL, ACAP1, ACP5, ACTB, ACTG1, ACTR3, ADAM19, ADAR, ADD3, ADGRE5, AHNAK, AIF1, AIP, AKNA, AKR1B1, ALDH2, ALDOA, ALOX5, ALOX5AP, ANKRD12, ANKRD44, ANP32B, ANXA1, ANXA2, ANXA2R, ANXA5, ANXA6, AP2S1, APBB1IP, APH1A, APLP2, APOBEC3A, APOBEC3G, APOC1, APOC2, APOE, APOL3, APOL6, APRT, AQP3, ARAP2, ARF1, ARF5, ARGLU1, ARHGAP15, ARHGAP25, ARHGAP45, ARHGAP9, ARHGDIA, ARHGDIB, ARHGEF1, ARHGEF3, ARID4B, ARID5A, ARID5B, ARL4C, ARL6IP1, ARL6IP5, ARLN, ARPC1B, ASAH1, ASF1A, ATOX1, ATP1B1, ATP5F1E, ATP5ME, ATP5MG, ATP5MJ, ATP5MK, ATP5PO, ATP6V0B, ATP6V0C, ATP6V1F, ATP6V1G1, ATRIP, ATRX, AXL, BAG1, BATF, BAZ1A, BBX, BCL2, BCL2A1, BCLAF1, BHLHE40, BHLHE41, BIN1, BIN2, BIRC3, BLOC1S1, BLVRB, BRD2, BRI3, BST2, BTF3, BTG1, BTN3A1, BTN3A2, BTN3A3, BUB3, C12orf57, C1GALT1, C1QA, C1QB, C1QC, C1orf162, C21orf91, CACYBP, CALM1, CALM2, CALR, CAMK4, CAPG, CAPN2, CAPZB, CASP1, CASP8, CAST, CAT, CCDC85B, CCDC88A, CCL2, CCL3, CCL3L1, CCL4, CCL4L2, CCL5, CCL7, CCL8, CCND2, CCND3, CCNI, CCNL1, CCR6, CCR7, CD14, CD163, CD164, CD2, CD247, CD27, CD28, CD2AP, CD302, CD37, CD38, CD3D, CD3E, CD3G, CD40LG, CD48, CD5, CD52, CD53, CD55, CD6, CD63, CD68, CD69, CD7, CD74, CD81, CD82, CD8A, CD8B, CD9, CD96, CD99, CDC37, CDC42EP3, CDC42SE2, CDK2AP2, CDKN1B, CEBPB, CELF2, CES1, CFD, CFL1, CFLAR, CHCHD10, CHCHD2, CHD2, CHST12, CIRBP, CISH, CKLF, CLDND1, CLEC12A, CLEC2B, CLEC2D, CLEC7A, CLIC1, CMPK2, CMTM6, CNBP, CNN2, CNP, COMMD6, CORO1A, COX17, COX5A, COX5B, COX6C, COX7A2, COX7B, COX7C, COXFA4, COXFA4L3, CPVL, CREM, CRIP1, CSDE1, CSK, CSRNP1, CST3, CST7, CSTA, CSTB, CTSB, CTSC, CTSD, CTSH, CTSL, CTSS, CTSZ, CXCL10, CXCL16, CXCL8, CXCR3, CXCR4, CYBA, CYBB, CYBC1, CYLD, CYP27A1, CYTH1, CYTIP, DAB2, DAZAP2, DCK, DCXR, DDIT4, DDX17, DDX5, DDX60, DDX60L, DEF6, DEFB1, DEGS1, DEK, DENND2D, DERL3, DGKA, DMAC1, DNAJA1, DNAJB1, DNMT1, DOCK10, DPYSL2, DRAP1, DTX3L, DUSP1, DUSP2, DYNC1H1, DYNLL1, DYNLT1, ECE1, EEF1A1, EEF1B2, EEF1D, EEF2, EIF1, EIF2AK2, EIF2S2, EIF3E, EIF3F, EIF3G, EIF4G2, EIF5A, ELF1, ELOB, ELOVL5, EMB, EMD, EML4, EMP3, ENDOD1, ENO1, EPB41, EPC1, EPSTI1, ERAP2, ERN1, ERP29, ESRRA, ETS1, ETV6, EVI2B, EVL, EWSR1, EZR, FABP4, FABP5, FAM177A1, FAS, FBP1, FBXO7, FCER1G, FCGR1A, FCGR2A, FCGR3A, FCGRT, FCMR, FGD3, FKBP11, FLI1, FLOT1, FLT3LG, FN1, FNBP1, FOS, FOSB, FTH1, FTL, FUS, FXYD5, FYB1, FYN, FYRD1, FYTTD1, G3BP2, GADD45B, GALM, GAPDH, GATA3, GBP1, GBP2, GBP4, GBP5, GCA, GCC2, GCH1, GCHFR, GIMAP1, GIMAP2, GIMAP4, GIMAP5, GIMAP6, GIMAP7, GLRX, GLUD1, GLUL, GNG2, GNG5, GOLGA4, GPBP1, GPNMB, GPR155, GPR171, GPR183, GPSM3, GPX4, GRAP2, GRN, GSDMD, GSTK1, GSTO1, GSTP1, GUK1, GZMA, GZMK, GZMM, H1-4, H2AC6, H2AZ2, H3-3B, H4C3, HCLS1, HCST, HELB, HELZ2, HERC5, HERC6, HERPUD2, HEXA, HEXB, HIF1A, HINT1, HLA-A, HLA-B, HLA-C, HLA-DMA, HLA-DMB, HLA-DPA1, HLA-DPB1, HLA-DQA1, HLA-DQB1, HLA-DRA, HLA-DRB1, HLA-DRB5, HLA-E, HLA-F, HM13, HMGB2, HMGN1, HMGN4, HNMT, HNRNPA0, HNRNPA1, HNRNPA2B1, HNRNPA3, HNRNPC, HNRNPDL, HNRNPF, HNRNPK, HNRNPLL, HNRNPR, HNRNPUL1, HP, HSD17B11, HSH2D, HSP90AA1, HSP90AB1, HSP90B1, HSPA1A, HSPA1B, HSPA5, HSPA8, HSPB1, HSPD1, HSPE1, HSPH1, ICAM2, ICAM3, IDH2, IDO1, IER2, IER3, IFI16, IFI27, IFI30, IFI35, IFI44, IFI44L, IFI6, IFIH1, IFIT1, IFIT2, IFIT3, IFIT5, IFITM1, IFITM2, IFITM3, IGSF6, IK, IKZF1, IKZF3, IL10RA, IL16, IL1RN, IL2RA, IL2RB, IL32, IL7R, IMP3, INHBA, INPP4B, IPCEF1, IRF1, IRF2, IRF4, IRF7, ISG15, ISG20, ITGA4, ITGB1, ITGB2, ITGB7, ITK, ITM2A, ITM2B, JAK1, JAML, JCHAIN, JMJD1C, JPT1, JUN, JUNB, KCNA3, KDSR, KHDRBS1, KIAA0040, KIF2A, KLF2, KLF6, KLRB1, KMT2E, KPNB1, KRAS, KRTCAP2, LAG3, LAMP2, LAMP3, LAMTOR1, LAMTOR4, LAP3, LAT, LBH, LCK, LCP1, LCP2, LDHA, LDHB, LEF1, LEPROTL1, LGALS1, LGALS3, LGALS3BP, LIMD2, LIME1, LIPA, LNPEP, LPIN2, LRP1, LRP10, LRPAP1, LSM14A, LSP1, LST1, LTA, LTA4H, LTB, LY6E, LY86, LY9, LY96, LYAR, LYSMD2, LYZ, MACF1, MAFB, MAPK1IP1L, MARCKS, MARCO, MAT2B, MAX, MBNL1, MBP, MCEMP1, MCL1, MCUB, MED10, MGST2, MGST3, MICOS10, MIER1, MIF, MKRN1, MNDA, MORC3, MRC1, MRFAP1L1, MS4A4A, MS4A7, MSN, MSR1, MT-ATP6, MT-ATP8, MT-CO1, MT-CO2, MT-CO3, MT-CYB, MT-ND1, MT-ND2, MT-ND3, MT-ND4, MT-ND4L, MT-ND5, MT-ND6, MT1X, MT2A, MVP, MX1, MX2, MYC, MYCBP2, MYD88, MYDGF, MYH9, MYL12A, MYL12B, MYL6, MZB1, MZT2A, N4BP1, NACA, NAMPT, NAP1L1, NAP1L4, NAPA, NCF2, NCOA7, NCOR1, NCOR2, NDFIP1, NDUFA1, NDUFA11, NDUFA13, NDUFA3, NDUFB1, NDUFB2, NDUFB8, NDUFC2, NEDD8, NFATC2, NFKBIA, NFKBIZ, NGRN, NHERF1, NINJ1, NIPBL, NKG7, NLRC5, NME2, NMI, NONO, NOP10, NOP53, NOSIP, NPC2, NPM1, NR3C1, NRDC, NSD3, NT5C3A, NUB1, NUCLEOLIN, NUP214, NUPR1, OAS1, OAS2, OAS3, OASL, OAZ1, OCIAD2, ODF2L, OGFR, OLR1, OPTN, OTUB1, OXNAD1, P2RY8, P4HB, PABPC1, PALM2AKAP2, PARP10, PARP12, PARP14, PARP8, PARP9, PAXX, PBXIP1, PCBP1, PCED1B, PCGF5, PDCD4, PDCD6, PDE3B, PDE4B, PDIA3, PDIA6, PFDN5, PFN1, PGAM1, PGAP1, PHF11, PIK3IP1, PIK3R1, PILRA, PIM1, PIM2, PLAAT3, PLAAT4, PLAC8, PLAUR, PLBD1, PLD3, PLEK, PLIN2, PLP2, PLSCR1, PML, PNPLA6, PNPT1, PNRC1, PNRC2, POLR2L, POMP, PPARG, PPIA, PPIB, PPM1K, PPP1CC, PPP1R11, PPP1R12A, PPP1R15A, PPP1R18, PPP1R2, PPP2R1A, PPP2R2A, PPP2R5C, PPP3CC, PPP4C, PPP4R3B, PRDM1, PRDX1, PRDX2, PRF1, PRKCH, PRKD2, PRKX, PRMT2, PRRC2C, PSAP, PSIP1, PSMA2, PSMA5, PSMA6, PSMA7, PSMB10, PSMB8, PSMB9, PSME1, PSME2, PTGER2, PTGES3, PTMA, PTMS, PTPN4, PTPRC, PTPRCAP, PYCARD, PYHIN1, R3HDM4, RAB1B, RAB29, RAB8A, RABAC1, RABGAP1L, RAC1, RAC2, RACK1, RAD21, RALA, RALY, RAN, RASAL3, RASSF5, RBBP6, RBCK1, RBL2, RBM39, RBM8A, RBP4, RCAN3, RCSD1, RELB, RESF1, RETN, RGS1, RGS10, RHOA, RHOF, RHOH, RIGI, RIPOR2, RNF19A, RNF213, RNPS1, ROMO1, RORA, RPL13A, RPL14, RPL15, RPL17, RPL18, RPL19, RPL21, RPL22L1, RPL23, RPL23A, RPL26, RPL27, RPL27A, RPL28, RPL29, RPL30, RPL31, RPL34, RPL35, RPL36A, RPL36AL, RPL37, RPL37A, RPL38, RPL7, RPL7A, RPL9, RPLP0, RPLP1, RPLP2, RPN1, RPS10, RPS11, RPS12, RPS16, RPS17, RPS18, RPS19, RPS2, RPS20, RPS21, RPS25, RPS26, RPS27, RPS27L, RPS29, RPS3, RPS4Y1, RPS6, RPS7, RPSA, RSAD2, RSF1, RSRP1, RTN4, RTP4, RUNX3, S100A10, S100A11, S100A13, S100A4, S100A6, S100A8, S100A9, S1PR1, S1PR4, SAMD3, SAMD9, SAMD9L, SAMHD1, SAMSN1, SARAF, SAT1, SATB1, SCD, SCML4, SDCBP, SDF2L1, SEC11A, SEC11C, SEC61B, SELL, SELPLG, SEMA4D, SEPTIN1, SEPTIN6, SEPTIN7, SEPTIN9, SERF2, SERPINA1, SERPINB6, SERPINB9, SERPING1, SETX, SF1, SF3A1, SF3A2, SF3B1, SF3B2, SGK1, SH2D2A, SH3BGRL, SH3KBP1, SHFL, SHISA5, SIGIRR, SKAP1, SLAMF1, SLC11A1, SLC2A3, SLC38A1, SLC38A2, SLC3A2, SLC7A7, SLCO2B1, SLFN12L, SLFN5, SLIRP, SMCHD1, SMCO4, SMG1, SMIM30, SNRPA, SNRPD2, SNX10, SNX6, SOCS1, SOCS2, SOCS3, SOD2, SP100, SP110, SP140, SP140L, SPCS3, SPI1, SPOCK2, SPP1, SPSB3, SPTAN1, SQSTM1, SRGN, SRP14, SRP9, SRSF10, SRSF11, SRSF5, SRSF7, SS18L2, SSR2, STAG2, STAT1, STAT2, STAT3, STAT4, STING1, STK17A, STK17B, STK38, STK4, STMN1, STOM, STXBP2, SUB1, SUN2, SUSD3, SYNE1, SYNE2, SYNRG, SYTL1, TAF1D, TAF7, TAGAP, TAGLN2, TANK, TAOK1, TAP1, TAPBP, TBC1D1, TBC1D10C, TBCA, TBCB, TC2N, TCEA1, TCEAL4, TCF7, TCF7L2, TECR, TENT5C, TERF2IP, TESPA1, TFRC, TGM1, TGM2, THEM4, THEMIS, THRAP3, TIMP1, TIMP2, TINF2, TKT, TLE5, TMBIM4, TMC8, TMEM109, TMEM123, TMEM140, TMEM35B, TMEM50A, TMSB10, TMSB4X, TNFAIP3, TNFAIP8, TNFRSF14, TNFRSF25, TNFRSF4, TNFSF10, TNFSF13B, TNFSF8, TNIP1, TOMM7, TPM3, TPM4, TPR, TPT1, TRA2B, TRABD, TRADD, TRAF3IP3, TRAFD1, TRANK1, TRAT1, TREM1, TREM2, TRIM21, TRIM22, TRIM38, TRIR, TSC22D3, TSC22D4, TSPO, TTC39C, TUBA1B, TUBA4A, TXN, TXNIP, TYMP, TYROBP, UBA52, UBAC2, UBB, UBC, UBE2B, UBE2D2, UBE2D3, UBE2J1, UBE2L6, UBE2N, UBQLN2, UCP2, UPP1, UQCR10, UQCR11, UQCRB, UQCRH, UQCRQ, USP15, USP18, UTRN, VAMP5, VAMP8, VCP, VMO1, VSIG4, WARS1, WAS, WIPF1, XAF1, XBP1, XRN1, YBX1, YWHAB, YWHAQ, YWHAZ, ZAP70, ZBP1, ZC3HAV1, ZEB2, ZFP36, ZFP36L1, ZFP36L2, ZNF107, ZNFX1, ZRANB2

Column: media-5.xlsx-bal_CD8_Memory_T-Unnamed_0
Genes (916): ABI3, ACAP1, ACP5, ACTB, ACTG1, ACTR3, ADAM8, ADAR, ADD3, ADGRE5, AHNAK, AIF1, AIP, AKNA, ALDH2, ALDOA, ALOX5, ALOX5AP, ANP32B, ANXA1, ANXA11, ANXA2R, ANXA6, APBB1IP, APLP2, APOBEC3G, APOBEC3H, APOC1, APOE, APOL6, ARAP2, ARF1, ARF5, ARHGAP15, ARHGAP30, ARHGAP4, ARHGAP45, ARHGAP9, ARHGDIA, ARHGDIB, ARHGEF1, ARHGEF3, ARID4B, ARID5A, ARL4C, ARL6IP1, ARLN, ARPC1B, ARPC5L, ASAH1, ASF1A, ATF7IP, ATOX1, ATP2A3, ATP2B4, ATP5F1B, ATP5F1E, ATP5ME, ATP5MJ, ATP5PO, ATP6V0B, ATP6V0C, ATRX, AUP1, B3GNT2, BAG1, BAK1, BATF, BAZ1A, BCL2A1, BDP1, BHLHE40, BIN1, BIN2, BIRC6, BLOC1S1, BRD2, BRI3, BST2, BTF3, BTG1, BTN3A1, BTN3A2, BTN3A3, BUB3, C1GALT1, C1QA, C1QB, C1QC, C1orf162, C1orf56, C21orf91, CACYBP, CALCOCO2, CALM2, CALM3, CALR, CAMK4, CAPG, CAPN2, CAPZB, CASP1, CAST, CBLB, CCDC85B, CCDC88A, CCL2, CCL3, CCL3L1, CCL4, CCL4L2, CCL5, CCL7, CCL8, CCND3, CCNI, CCR1, CCR5, CCSER2, CD164, CD2, CD247, CD27, CD302, CD37, CD38, CD3D, CD3E, CD3G, CD48, CD5, CD52, CD53, CD55, CD6, CD63, CD68, CD69, CD7, CD74, CD81, CD8A, CD8B, CD9, CD96, CD99, CDC42, CDC42EP3, CDK2AP2, CDKN1B, CEBPB, CEBPD, CEP350, CES1, CFD, CFLAR, CGGBP1, CHCHD2, CHD2, CHST12, CISH, CLDND1, CLEC12A, CLEC2B, CLEC2D, CLEC7A, CLIC1, CLIC3, CMPK2, CMTM3, CNBP, CNN2, CORO1A, COTL1, COX5A, COX6A1, COXFA4L3, CREM, CRIP1, CSK, CST3, CST7, CSTA, CSTB, CTSB, CTSD, CTSH, CTSL, CTSS, CTSW, CTSZ, CXCL10, CXCL16, CXCR3, CXCR4, CXCR6, CYBA, CYFIP2, CYLD, CYP27A1, CYTIP, DAZAP2, DCK, DDIT4, DDOST, DDX60, DDX60L, DEF6, DEGS1, DENND2D, DHRS7, DNAJA1, DNAJB1, DOCK8, DRAP1, DTX3L, DUSP1, DUSP2, DYNLT1, ECE1, EEF1A1, EEF2, EIF1, EIF2AK2, EIF3G, EIF4G2, EIF5A, ELF1, ELOB, EMB, EMD, ENDOD1, EPB41, EPC1, EPSTI1, ERAP2, ETS1, EVI2B, EVL, EWSR1, EZR, FABP4, FABP5, FAM177A1, FASLG, FBP1, FBXO6, FBXO7, FCER1G, FCGR1A, FCGR2A, FCGRT, FCMR, FKBP11, FKBP8, FLOT1, FLT3LG, FN1, FOS, FTH1, FTL, FXYD5, FYB1, FYN, FYRD1, GADD45B, GALM, GALNT2, GAPDH, GATA3, GBP1, GBP2, GBP4, GBP5, GCC2, GCH1, GCHFR, GIMAP1, GIMAP2, GIMAP4, GIMAP5, GIMAP6, GIMAP7, GLUL, GNB2, GNG2, GNG5, GNLY, GOLGA4, GOLGB1, GPBP1, GPNMB, GPR171, GPR174, GPR25, GPRIN3, GPX4, GRAP2, GRN, GSDMD, GSTK1, GSTO1, GSTP1, GUK1, GYG1, GZMA, GZMB, GZMH, GZMK, GZMM, H1-4, H3-3B, H4C3, HAVCR2, HCLS1, HCST, HELB, HELZ2, HERC5, HERC6, HERPUD1, HERPUD2, HIF1A, HIGD2A, HINT1, HLA-A, HLA-B, HLA-C, HLA-DMA, HLA-DMB, HLA-DPA1, HLA-DPB1, HLA-DQA1, HLA-DQB1, HLA-DRA, HLA-DRB1, HLA-DRB5, HLA-E, HLA-F, HM13, HMGB2, HMGN1, HMGN4, HMOX2, HNMT, HNRNPA0, HNRNPA1, HNRNPA2B1, HNRNPDL, HNRNPF, HNRNPH1, HNRNPK, HNRNPLL, HNRNPR, HNRNPUL1, HOPX, HSH2D, HSP90AA1, HSPA1A, HSPA1B, HSPA5, HSPA8, HSPB1, HSPD1, HSPE1, HSPH1, ICAM3, ID2, IDH2, IER2, IFI16, IFI27, IFI30, IFI35, IFI44, IFI44L, IFI6, IFIH1, IFIT1, IFIT2, IFIT3, IFIT5, IFITM1, IFITM2, IFITM3, IFNG, IGSF6, IK, IKZF3, IL10RA, IL16, IL1RN, IL2RB, IL32, IL7R, IMP3, INHBA, IPCEF1, IRF1, IRF2, IRF7, ISG15, ISG20, ITGA4, ITGAE, ITGB1, ITGB7, ITK, ITM2C, JAK1, JAML, JMJD1C, JUN, JUNB, JUND, KCNA3, KHDRBS1, KIAA0040, KIF2A, KLF2, KLF6, KLRB1, KLRC1, KLRC2, KLRD1, KMT2E, KPNB1, KRAS, KRTCAP2, LAG3, LAMP3, LAP3, LAT, LBH, LCK, LCP1, LCP2, LDHA, LDHB, LGALS1, LGALS3, LGALS3BP, LGALS9, LIMD2, LIME1, LIPA, LNPEP, LPIN2, LRBA, LRP1, LRP10, LSM14A, LSP1, LST1, LTA4H, LY6E, LY86, LY9, LY96, LYAR, LYSMD2, LYST, LYZ, MAP4, MARCO, MAT2B, MAX, MCEMP1, MCL1, MCOLN2, MDH2, MDM4, MED10, MED15, MGST3, MIER1, MIF, MNDA, MORC3, MRC1, MRFAP1L1, MRPL10, MS4A4A, MS4A7, MSN, MSR1, MT-ATP6, MT-ATP8, MT-CO1, MT-CO2, MT-CO3, MT-CYB, MT-ND1, MT-ND2, MT-ND3, MT-ND4, MT-ND4L, MT-ND5, MT-ND6, MT1E, MT1F, MT1X, MT2A, MTHFD2, MVP, MX1, MX2, MYCBP2, MYD88, MYH9, MYL12A, MYL12B, MZT2A, N4BP1, N4BP2L2, NAP1L1, NAP1L4, NAPA, NCOR1, NCOR2, NDUFA11, NDUFA12, NDUFA13, NDUFB1, NDUFB11, NDUFB8, NDUFC2, NFATC2, NFKBIA, NHERF1, NIPBL, NKG7, NLRC3, NLRC5, NME2, NMI, NOP10, NPC2, NPM1, NR3C1, NRDC, NSD3, NT5C3A, NUB1, NUPR1, OAS1, OAS2, OAS3, OASL, OAZ1, OCIAD2, ODF2L, OGFR, OLR1, OPTN, OSTF1, OTUB1, OXNAD1, P4HB, PAFAH1B1, PALM2AKAP2, PARP1, PARP10, PARP12, PARP14, PARP8, PARP9, PAXX, PBXIP1, PCBP1, PCED1B, PCGF5, PDCD6, PDE4B, PDIA3, PFDN5, PFN1, PGAM1, PHF11, PHF3, PIK3CD, PIK3R1, PIM1, PIM2, PLAAT4, PLAC8, PLAUR, PLEKHF1, PLP2, PLSCR1, PML, PNPT1, PNRC1, PNRC2, PPDPF, PPIA, PPIB, PPM1K, PPP1CA, PPP1CB, PPP1CC, PPP1R12A, PPP1R15A, PPP1R18, PPP2R1A, PPP2R5C, PPP3CC, PPP4C, PRDX1, PRF1, PRKCH, PRKD2, PRMT2, PRRC2C, PSAP, PSMA2, PSMA5, PSMA6, PSMA7, PSMB10, PSMB2, PSMB8, PSMB9, PSME1, PSME2, PSTPIP1, PTGER2, PTGER4, PTGES3, PTPN22, PTPN4, PTPRC, PTPRCAP, PYHIN1, RAB1B, RAB8A, RAC1, RAC2, RACK1, RAD21, RALA, RALY, RAN, RASAL3, RASSF5, RBBP6, RBCK1, RBL2, RBP4, RCSD1, REEP5, RESF1, RETN, RGS1, RGS10, RHOA, RHOF, RHOH, RIGI, RIPOR2, RNF167, RNF213, RNPS1, RPL13A, RPL14, RPL15, RPL17, RPL18, RPL21, RPL22, RPL22L1, RPL23, RPL23A, RPL26, RPL27, RPL27A, RPL28, RPL3, RPL30, RPL31, RPL34, RPL35, RPL36A, RPL36AL, RPL37, RPL37A, RPL38, RPL39, RPL7, RPL7A, RPL9, RPLP0, RPLP2, RPN1, RPS10, RPS11, RPS12, RPS15A, RPS16, RPS17, RPS18, RPS19, RPS2, RPS20, RPS21, RPS24, RPS26, RPS27A, RPS27L, RPS29, RPS3, RPS5, RPS6, RPS7, RSAD2, RSF1, RSRP1, RTP4, RUNX3, S100A10, S100A11, S100A13, S100A4, S100A6, S100A8, S100A9, SAMD3, SAMD9, SAMD9L, SAMHD1, SAMSN1, SARAF, SASH3, SAT1, SCD, SCML4, SDCBP, SDHA, SEC61B, SELL, SELPLG, SEM1, SEMA4D, SEPTIN1, SEPTIN6, SEPTIN7, SEPTIN9, SERBP1, SERF2, SERPINA1, SERPINB1, SERPING1, SETX, SF3A1, SF3A2, SF3B1, SF3B2, SF3B4, SH2D2A, SH3KBP1, SHFL, SHISA5, SIT1, SKAP1, SLA2, SLAMF7, SLC11A1, SLC25A5, SLC2A3, SLC38A1, SLC3A2, SLC7A5, SLFN12L, SLFN5, SMARCA5, SMCHD1, SNRPA, SNRPD2, SNX6, SOCS1, SP100, SP110, SP140, SPI1, SPOCK2, SPP1, SPSB3, SPTAN1, SRGN, SRSF10, SRSF11, SRSF7, SS18L2, SSR2, STAT1, STAT2, STAT3, STAT4, STK17A, STK17B, STMN1, STOM, STXBP2, SUB1, SUN2, SUPT3H, SURF4, SUSD3, SYNE1, SYNE2, SYNRG, SYTL2, SYTL3, TAGAP, TANK, TAOK1, TAP1, TAPBP, TBC1D1, TBC1D10C, TBX21, TC2N, TCEA1, TFRC, TGFBR2, THEMIS, TIGIT, TIMD4, TIMP1, TIMP2, TINF2, TKT, TLE5, TMBIM4, TMEM109, TMEM123, TMEM140, TMEM35B, TMEM50A, TMSB10, TMSB4X, TMX1, TMX4, TNFAIP3, TNFAIP8, TNFRSF14, TNFSF10, TNFSF14, TOMM5, TOP1, TPM4, TPR, TPT1, TRABD, TRADD, TRAF3IP3, TRAFD1, TRANK1, TREM1, TREM2, TRIM21, TRIM22, TRIM38, TRIR, TSC22D3, TSC22D4, TSPO, TTC39C, TUBA1B, TXN, TXNIP, TYMP, TYROBP, UBA52, UBB, UBC, UBE2D2, UBE2D3, UBE2I, UBE2L6, UPP1, UQCR11, USP15, USP18, UTRN, VAMP5, VAMP8, VCP, VIM, VMO1, VPS37B, VSIG4, WARS1, WAS, WDR1, WIPF1, XAF1, XBP1, XCL1, XRCC6, XRN1, YBX1, YWHAB, YWHAQ, YWHAZ, ZAP70, ZBP1, ZC3HAV1, ZFP36, ZFP36L1, ZFP36L2, ZNF267, ZNF683, ZNF800, ZNFX1, ZYX

Column: media-5.xlsx-bal_Epithelium_Granulocytes-Unnamed_0
Genes (1492): A4GALT, ABCA13, ABCG1, ABHD11, ABHD2, ABLIM1, ABRACL, ACAA2, ACADVL, ACER3, ACO1, ACOT7, ACP5, ACSL3, ACTB, ACTG1, ACTN4, ACTR2, ADA2, ADAM15, ADAM17, ADAM28, ADAM9, ADAMTSL4, ADGRF1, ADGRF5, ADGRG1, ADH1C, ADH7, ADI1, ADIRF, ADISSP, ADM, AFDN, AGPAT2, AGR2, AGR3, AGRN, AGRP, AHCY, AHNAK, AHNAK2, AIF1, AKAP9, AKR1B1, AKR1C1, AKR1C2, ALAS1, ALCAM, ALDH1A1, ALDH1A3, ALDH2, ALDH3A1, ALDOA, ALOX15, ALOX5, ALOX5AP, ALPL, ALS2CL, AMOTL2, ANKLE2, ANKRD12, ANKRD36C, ANKRD37, ANXA1, ANXA11, ANXA2, ANXA3, ANXA5, AP2S1, APLP2, APOBEC3A, APOC1, APOC2, APOE, APOL1, APP, AQP3, AQP5, AREG, ARF1, ARF4, ARF5, ARFGEF3, ARHGAP5, ARHGDIB, ARID5B, ARL1, ARL2, ARL4D, ARL6IP1, ARL6IP5, ARLN, ARPC1B, ARPC2, ARPC3, ARPC4, ARPC5, ARPC5L, ARRB2, ARRDC2, ASAH1, ASPH, ASS1, ATF3, ATF4, ATOSA, ATOX1, ATP12A, ATP1A1, ATP1B1, ATP1B3, ATP2A2, ATP5F1E, ATP5MC2, ATP5ME, ATP5MF, ATP5MG, ATP5MJ, ATP5MK, ATP5PO, ATP6AP1, ATP6AP2, ATP6V0B, ATP6V0C, ATP6V0D1, ATP6V0E1, ATP6V1A, ATP6V1B1, ATP6V1B2, ATP6V1E1, ATP6V1F, ATP6V1G1, AXL, B2M, B4GALT4, B4GALT5, BACE2, BAG1, BAG3, BAIAP2, BAIAP2L1, BAX, BCAP31, BCL2A1, BCL2L1, BCL3, BHLHE40, BHLHE41, BICDL2, BIK, BIRC3, BLOC1S1, BLOC1S2, BLVRA, BMAL2, BPIFA1, BPIFB1, BRD2, BRI3, BST2, BTG3, BZW1, C12orf57, C16orf89, C19orf33, C1QA, C1QB, C1QC, C1orf116, C1orf162, C1orf56, C3, C6orf132, CALM2, CALR, CAP1, CAPG, CAPN1, CAPN2, CAPS, CAPZA1, CAPZA2, CARD16, CARHSP1, CASP1, CAST, CAT, CAV1, CAV2, CBX3, CCDC186, CCDC6, CCDC80, CCDC88A, CCL18, CCL2, CCL7, CCL8, CCN1, CCN2, CCND1, CCNI, CCNL1, CCNO, CD14, CD151, CD163, CD164, CD24, CD2AP, CD302, CD37, CD44, CD47, CD52, CD53, CD55, CD59, CD63, CD68, CD74, CD81, CD82, CD86, CD9, CD99, CDC42, CDC42EP4, CDC42EP5, CDC50B, CDCP1, CDH1, CDK16, CDK2AP2, CDKN1A, CDKN2B, CEACAM1, CEACAM5, CEACAM6, CEACAM7, CEBPB, CEBPD, CES1, CFB, CFD, CFH, CFL1, CFL2, CFLAR, CFTR, CHCHD2, CHL1, CHMP1B, CHMP4A, CHMP4B, CHP2, CHST9, CHURC1, CITED2, CKAP4, CKB, CKLF, CLCA2, CLCA4, CLCF1, CLDN1, CLDN10, CLDN23, CLDN3, CLDN4, CLDN7, CLEC12A, CLEC2B, CLEC7A, CLIC1, CLIC6, CLINT1, CLIP1, CLTB, CLU, CMPK2, CMTM6, CMTM8, CNFN, CNIH4, CNN2, CNN3, COMMD6, COMT, COMTD1, COPS9, CORO1C, COTL1, COX17, COX4I1, COX5A, COX6B1, COX6C, COX7A2, COX7C, COXFA4, COXFA4L3, CP, CPA4, CPD, CPE, CPVL, CRACR2B, CRB3, CREB3L1, CRIP1, CRIP2, CRISP3, CRYM, CSNK1A1, CSNK1E, CSNK2B, CSRNP1, CST3, CSTA, CSTB, CTNNA1, CTNNB1, CTNND1, CTSA, CTSB, CTSC, CTSD, CTSH, CTSL, CTSS, CTSZ, CTTN, CX3CL1, CXCL1, CXCL10, CXCL16, CXCL17, CXCL2, CXCL6, CXCL8, CYB561, CYB5A, CYBA, CYBB, CYP1B1, CYP27A1, CYP2A13, CYP2F1, CYP2J2, CYP4B1, CYSRT1, CYSTM1, CYTH2, DAB2, DAP, DBI, DCXR, DDIT3, DDIT4, DDR1, DECR1, DEGS2, DENND2C, DENND5A, DHCR24, DHRS9, DKK1, DMAC1, DNAJA4, DNAJB1, DNASE2, DOK2, DPEP2, DPP7, DPYSL2, DRAM2, DRAP1, DSG2, DSP, DSTN, DTX2, DUOX1, DUOX2, DUOXA2, DUSP1, DUSP14, DUSP5, DYNC1I2, DYNLL1, DYNLT1, EBPL, ECE1, ECH1, ECM1, EDN1, EDN2, EEF2, EEIG1, EFEMP1, EFHD2, EGFR, EGR1, EHF, EI24, EID1, EIF1, EIF2AK2, EIF3E, EIF3H, EIF3K, EIF4G2, EIF6, ELAPOR1, ELF3, ELOB, EMP1, EMP2, EMP3, ENO1, EPAS1, EPCAM, EPHA2, EPHX1, EPS8, EPS8L1, EPS8L2, ERBB2, ERBB3, ERN2, ERO1A, ERRFI1, ESD, ESRRA, ETS2, EVI2A, EVI2B, EVL, EXPH5, EYA2, EZR, F11R, F2RL1, F3, FABP3, FABP4, FABP5, FAM107A, FAM114A1, FAM177A1, FAM3C, FAM3D, FAM89A, FATE1, FAU, FBP1, FBXO32, FCER1G, FCGBP, FCGR1A, FCGR2A, FCGR3A, FCGRT, FFAR4, FGFBP1, FGGY, FHL2, FKBP11, FKBP1A, FKBP4, FLNA, FLNB, FMO2, FN1, FNBP4, FOLR1, FOLR3, FOS, FOSB, FOSL1, FOSL2, FOXA1, FRG1, FST, FSTL3, FTH1, FTL, FUOM, FUT2, FUT3, FUT6, FXYD3, FXYD5, FYB2, GAA, GABARAP, GABRP, GADD45A, GADD45B, GALNT3, GALNT5, GALNT7, GAPDH, GBP1, GCA, GCHFR, GCLC, GCLM, GCNT3, GDF15, GGA2, GIPC1, GJB3, GLDN, GLIPR1, GLIPR2, GLRX, GLUD1, GMDS, GMFG, GNAI2, GNB2, GNE, GNG5, GOLGA4, GOLGB1, GOLM1, GPC1, GPD1, GPI, GPNMB, GPRC5A, GPRIN3, GPSM3, GPT2, GPX2, GPX4, GRAMD2B, GRB2, GRINA, GRN, GSN, GSTA1, GSTA2, GSTO1, GSTP1, GTF2I, GUK1, GULP1, GYPC, H1-0, H1-10, H1-2, H2AC19, H2AC25, H2AC6, H2AJ, H2AZ1, H2BC21, H3-3B, H4C3, HADHB, HCK, HCST, HDLBP, HEBP2, HECTD1, HELZ2, HERC6, HERPUD1, HES1, HES4, HEXA, HEXB, HINT1, HLA-A, HLA-C, HLA-DMA, HLA-DMB, HLA-DPA1, HLA-DPB1, HLA-DQA1, HLA-DQA2, HLA-DQB1, HLA-DRA, HLA-DRB1, HLA-DRB5, HLA-E, HM13, HMGA1, HMGB1, HMGB3, HMGN1, HMGN2, HNMT, HNRNPA2B1, HNRNPDL, HNRNPH1, HOOK1, HOOK2, HOPX, HS3ST1, HSBP1, HSBP1L1, HSD17B11, HSH2D, HSP90AA1, HSP90B1, HSPA1A, HSPA1B, HSPA5, HSPA8, HSPB1, HSPB8, HSPD1, HSPE1, HSPH1, ICAM1, ID1, ID2, IDH2, IDI1, IDO1, IER2, IER3, IFI27, IFI27L2, IFI30, IFI44, IFI44L, IFI6, IFIT1, IFIT2, IFIT3, IFITM1, IFITM2, IFITM3, IFRD1, IGF1, IGF2BP2, IGFBP2, IGFBP3, IGFBP4, IGSF6, IL18, IL1RN, IL32, IL33R, IMPDH2, INAVA, INHBA, INSIG1, INSR, IQGAP1, IRF1, IRF6, IRF7, ISG15, ISG20, ITGA2, ITGA3, ITGA6, ITGB1, ITGB2, ITGB4, ITGB8, ITM2B, ITPKC, ITPR3, ITPRID2, JAML, JPT1, JUN, JUNB, JUND, JUP, KCNK1, KCTD12, KDELR1, KDELR2, KIAA0319L, KIF21A, KLF2, KLF3, KLF4, KLF5, KLF6, KLK10, KLK11, KMT2E, KRAS, KRT10, KRT13, KRT15, KRT16, KRT17, KRT18, KRT19, KRT23, KRT4, KRT5, KRT6A, KRT6B, KRT7, KRT78, KRT8, KRT80, KRTCAP3, LAD1, LAG3, LAIR1, LAMB3, LAMC2, LAMP1, LAMP2, LAMTOR1, LAMTOR2, LAMTOR4, LAMTOR5, LAPTM5, LCN2, LCP1, LDHB, LDLR, LEPROTL1, LGALS1, LGALS3, LGALS7, LGALS7B, LGALS9B, LIPA, LIPH, LITAF, LLGL2, LMNA, LMO7, LMTK3, LPCAT4, LPIN1, LPL, LPXN, LRATD1, LRP1, LRP10, LRPAP1, LRRC59, LRRC8A, LRRFIP1, LRRFIP2, LSM6, LSP1, LSR, LST1, LTA4H, LURAP1L, LY6D, LY6E, LY86, LY96, LYPD2, LYZ, MACC1, MAFF, MAFK, MAGED1, MAGED2, MAL, MAL2, MALL, MAN1A1, MAP1LC3A, MAP2K3, MAP3K13, MARCHF1, MARCKS, MARCKSL1, MARCO, MBNL1, MBOAT2, MCEMP1, MDH1, MDK, MECOM, MET, MGST1, MGST3, MIA2, MICOS10, MIDN, MIEN1, MIF, MISP, MKNK2, MMADHC, MME, MMP7, MNDA, MPRIP, MPZL2, MRC1, MRPL14, MRPS6, MRTFB, MS4A4A, MS4A7, MSI2, MSLN, MSMB, MSR1, MT-ATP6, MT-ATP8, MT-CO1, MT-CO2, MT-CO3, MT-CYB, MT-ND1, MT-ND2, MT-ND3, MT-ND4, MT-ND4L, MT-ND5, MT-ND6, MT1E, MT1F, MT1G, MT1M, MT1X, MT2A, MT3, MTCH1, MTPN, MTUS1, MUC1, MUC13, MUC16, MUC20, MUC21, MUC4, MUC5AC, MUC5B, MX1, MX2, MXD1, MYADM, MYC, MYEOV, MYH14, MYL12A, MYL12B, MYL6, MYL9, MYO1B, MYO5B, MYO5C, MYO6, MYOF, N4BP2L2, NAP1L1, NCCRP1, NCDN, NCEH1, NCF2, NCF4, NCKAP1, NCKAP1L, NCOA4, NCOA7, NDFIP2, NDRG2, NDUFA1, NDUFA11, NDUFA13, NDUFA3, NDUFA7, NDUFB1, NDUFB2, NDUFB8, NDUFC1, NDUFC2, NDUFS5, NDUFV2, NECTIN2, NECTIN4, NEDD4L, NEDD8, NEDD9, NENF, NET1, NFE2L2, NFIA, NFIC, NFKB2, NFKBIA, NFKBIZ, NGRN, NHERF1, NHERF2, NHSL3, NIBAN2, NICOL1, NME2, NMT1, NOP10, NOP53, NPC2, NPDC1, NPEPPS, NQO1, NR1D1, NR2F2, NR4A1, NTHL1, NTS, NUCB1, NUCB2, NUMA1, NUP214, NUPR1, OAS1, OAS2, OAS3, OAT, OAZ1, OCIAD2, OCLN, ODF2L, OLR1, OPN3, OPTN, OSBPL11, OSCAR, OST4, P4HB, PALLD, PAM, PARD6B, PARP14, PARP9, PARVA, PAWR, PAX9, PCOLCE2, PDIA3, PDLIM4, PDLIM5, PDP1, PDXDC1, PDZK1IP1, PEA15, PEBP1, PECAM1, PERP, PET100, PFDN5, PFN1, PFN2, PGK1, PHACTR4, PHLDA1, PHLDA2, PHLDA3, PHYHD1, PI3, PIGR, PIK3R3, PILRA, PIM3, PITX1, PKIB, PKP3, PLA2G10, PLAAT2, PLAAT3, PLAAT4, PLAC8, PLAU, PLAUR, PLBD1, PLD3, PLEC, PLEK, PLEKHA5, PLEKHH1, PLEKHS1, PLIN2, PLIN3, PLK2, PLP2, PLPP2, PLS3, PLSCR1, PLXDC2, PLXNB2, PMAIP1, PML, PNPLA2, PNPLA6, PODXL, POLR2L, POMP, PON2, PPA1, PPARG, PPDPF, PPIA, PPIB, PPL, PPP1R14B, PPP1R15A, PPP2R2A, PPP4C, PPT1, PRDM1, PRDX1, PRDX2, PRDX5, PRDX6, PRMT2, PRR13, PRR15, PRRG4, PRSS21, PRSS22, PRSS23, PRSS27, PRSS8, PSAP, PSCA, PSMA1, PSMA2, PSMA4, PSMA6, PSMA7, PTGFR, PTN, PTP4A1, PTPMT1, PTPN12, PTPN3, PTPN6, PTPRC, PTPRF, PTPRK, PTPRZ1, PTS, PTTG1IP, PYCARD, RAB11FIP1, RAB25, RAB27B, RAB31, RAB5IF, RABGGTB, RAC1, RAC2, RAI14, RALA, RALGPS2, RAN, RAP1B, RARRES1, RASEF, RASSF6, RASSF7, RBM47, RBMS1, RBP4, RBPJ, RBPMS, RBX1, RCN1, RDH10, REEP3, RERE, RETN, RGCC, RHCG, RHEB, RHOB, RHOBTB3, RHOC, RHOD, RHOV, RIGI, RIMS1, RIOK3, RNASE1, RNASET2, RND3, RNF13, RNF141, RNF145, RNF149, RNF213, RNF39, RNF7, RNH1, ROMO1, RPL10, RPL10A, RPL11, RPL12, RPL13, RPL13A, RPL14, RPL15, RPL17, RPL18, RPL18A, RPL21, RPL22, RPL22L1, RPL23, RPL23A, RPL24, RPL26, RPL27, RPL27A, RPL3, RPL31, RPL32, RPL34, RPL35, RPL35A, RPL36A, RPL36AL, RPL37A, RPL38, RPL39, RPL4, RPL41, RPL6, RPL7, RPL7A, RPL8, RPL9, RPLP0, RPLP2, RPS10, RPS11, RPS13, RPS14, RPS15, RPS15A, RPS16, RPS17, RPS18, RPS19, RPS2, RPS20, RPS21, RPS23, RPS25, RPS26, RPS27, RPS27A, RPS27L, RPS28, RPS29, RPS5, RPS6, RPS8, RPS9, RPSA, RRAD, RRBP1, RSAD2, RSL24D1, RTN3, RTN4, S100A10, S100A11, S100A14, S100A16, S100A2, S100A4, S100A6, S100A9, S100P, SAA1, SAA2, SAMD9, SAMHD1, SASH1, SAT1, SBDS, SCD, SCEL, SCGB1A1, SCGB3A1, SCNN1A, SCNN1B, SCNN1G, SCP2, SCPEP1, SDC1, SDC4, SDCBP, SDCBP2, SDR16C5, SEC11A, SEC11C, SEC31A, SEC61A1, SEC61B, SEC61G, SEC62, SELENBP1, SELENOM, SELENOP, SELENOW, SEPTIN11, SERINC2, SERPINA1, SERPINB1, SERPINB11, SERPINB2, SERPINB3, SERPINB4, SERPINB5, SERPINB6, SERPINF1, SERPING1, SERTAD1, SFN, SFT2D1, SGK1, SH2D4A, SH3BGRL, SH3BGRL2, SH3BGRL3, SH3GL1, SH3YL1, SHFL, SIX1, SKAP2, SLA, SLC11A1, SLC15A2, SLC15A3, SLC16A9, SLC20A2, SLC25A25, SLC25A39, SLC25A6, SLC26A4, SLC2A1, SLC34A2, SLC38A2, SLC3A2, SLC44A4, SLC4A11, SLC4A4, SLC5A8, SLC6A14, SLC7A7, SLCO2B1, SLFN5, SLK, SLPI, SLURP2, SMAD3, SMAGP, SMCO4, SMIM22, SMIM30, SMIM31, SMIM5, SMS, SNRPB2, SNX10, SNX2, SNX3, SNX9, SOCS1, SOCS3, SOD2, SORD, SOX2, SOX4, SPARCL1, SPATS2L, SPDEF, SPG21, SPI1, SPINK1, SPINK5, SPINT1, SPINT2, SPN, SPNS2, SPP1, SPRR1A, SPRR1B, SPRR3, SPSB3, SPTAN1, SPTBN1, SQSTM1, SRGN, SRP14, SRP9, SRPX2, SSR3, ST13, ST14, ST6GAL1, ST6GALNAC1, STAP1, STAP2, STARD10, STAT1, STEAP2, STEAP4, STK17A, STK38, STMN1, STN1, STXBP2, STXBP6, SUB1, SULT2B1, SUMO3, SUN1, SVIL, SYF2, SYNE2, SYTL1, SYTL2, TACC2, TACSTD2, TAGLN, TAGLN2, TAOK1, TAP1, TBCA, TC2N, TCEA3, TCF4, TCF7L2, TCIM, TENT5A, TENT5C, TES, TFCP2L1, TFF3, TFPI2, TFRC, TGFBI, TGIF1, TGM2, TGOLN2, THRB, TICAM1, TIMP1, TIMP2, TJP1, TJP3, TKT, TLE5, TM4SF1, TMA7, TMBIM1, TMBIM4, TMC4, TMC5, TMED5, TMEM125, TMEM165, TMEM205, TMEM213, TMEM230, TMEM45A, TMEM50A, TMEM54, TMOD3, TMPRSS11B, TMPRSS11E, TMPRSS2, TMPRSS4, TMSB10, TMSB4X, TMT1A, TNFAIP3, TNFRSF12A, TNFRSF21, TNFSF10, TNFSF12, TNNI2, TOB1, TOMM7, TOP1, TP53BP2, TP53INP2, TPM1, TPM4, TPP1, TPPP3, TRAF4, TRAPPC1, TREM1, TREM2, TRIB1, TRIM16, TRIM2, TRIM29, TRIP10, TRMT112, TRPV2, TSC22D1, TSHZ2, TSLIG1, TSPAN1, TSPAN13, TSPAN3, TSPAN6, TSPAN8, TSPO, TST, TSTD1, TTC3, TTC9, TUBA1B, TUBA1C, TUBB2A, TUBB4B, TUSC3, TWF1, TWF2, TXN, TXNIP, TXNRD1, TYMP, TYROBP, UAP1, UBA1, UBA52, UBB, UBC, UBD, UBE2H, UBE2L6, UBL5, UFM1, UGCG, UGT2A1, UPK1B, UPP1, UQCR11, UQCRB, UQCRH, USP18, VAMP8, VASP, VAT1, VCL, VCP, VDAC2, VEGFA, VGLL4, VILL, VIM, VKORC1, VMO1, VPS29, VPS37B, VSIG2, VSIG4, VSIR, WARS1, WASL, WEE1, WFDC2, XAF1, XBP1, YBX1, YBX3, YPEL3, YTHDC1, YWHAB, YWHAH, YWHAZ, ZEB2, ZFP36, ZFP36L1, ZFP36L2, ZG16B, ZNF428, ZNF706, ZNFX1, ZYX
